Source: Rummagene, which extracts columns of genes from supplementary tables. Genes are given as human symbols even where the study used another organism, and not in the table's order.

Genes (6): PFDN2, PFDN6, PFDN5, PFDN1, PFDN4, VBP1
Column: mmc2.docx-0-Genes

Paper: PMC11295463
